Paper: PMC5741925
Source: Rummagene, which extracts columns of genes from supplementary tables. Genes are given as human symbols even where the study used another organism, and not in the table's order.

Column: 12935_2017_Article_492.nxml--Gene_code
Caption: Specific mRNA sequences of studied genes (Table **2**)  List of primersT.betIL-12p40IFN-γGATA3IL-4IL-5RORCIL-17CCL22FOXP3CTLA4IL-13STAT3FASLCCR7IL-6VEGFIL-10TGF-βIDO1SOCS1TNF-αACTBTFRC
Genes (19): FASLG IL4 IDO1 IL17A CCL22 CCR7 FOXP3 IL13 RORC ACTB STAT3 TFRC IL10 IL5 GATA3 SOCS1 CTLA4 VEGFA IL6
